Gene lists read by software from the paper's tables and supplementary files (Rummagene). Names were converted to human gene symbols, whatever the organism studied; row order is not kept.

Genes (108): CHRM3, FYN, PTGS2, ACHE, CYP2D6, RORC, HRAS, MAPK14, CXCR1, CTSG, SLC6A2, ESR1, SLC6A3, OPRK1, TBXAS1, CYP2E1, PPARG, CHRM4, ADRA2C, AVPR1A, SLC6A4, OPRD1, GLS, EGFR, MC5R, TACR1, PTPRC, TACR2, CYSLTR1, HSD17B10, ESR2, DRD3, HMGCR, SULT1C4, HTR6, HTR2B, ADORA1, CYP2C9, NR3C1, CYP1A2, SIGMAR1, RXRA, TSHR, CCKAR, CNR1, CHRM2, HRH1, DRD2, RAN, ADRB2, ADRB1, MMP1, RHEB, VIPR1, MC3R, CHRM5, NPY1R, FLT1, ADRA1D, PPP3CA, MAPK1, CCR5, CALCR, ADRB3, CYP2C19, AGTR2, PTGS1, ADORA2A, CXCR2, ESRRG, KRAS, EDNRA, AR, ELANE, NPY2R, CYP3A4, ERBB2, MMP9, MC4R, BDKRB2, PDE5A, ADRA2B, PTAFR, DRD1, CASP1, LCK, DRD4, TDP1, CCR2, MAOA, GLP1R, HTR2A, NFE2L2, OPRM1, HRH2, GALC, KCNH2, CYP2A6, CA2, ADRA2A, HPGD, CHRM1, MAPK3, THRB, ADORA3, PRKCA, CCR4, HTR2C
Column: mmc1.xlsx-Sheet1-Rredicted_targets_of_bisphenol_A

Genes (436): UTS2, FGA, PKD2, NR1H2, PDGFB, CACNA1C, TNFRSF11B, PPARD, SELP, NCOA1, SMAD3, CHRM2, ARID5A, GTF2I, TRIM72, CD40LG, NDUFA2, ADRB3, HSD11B1, MTNR1B, TBX5, PSEN2, ATE1, ACSL3, MAPK13, PTEN, MAPK7, PLXND1, KCNMA1, IL6, PRKCB, ADRA1D, GLA, MTHFR, ACADM, TBXA2R, UTS2R, ATP5F1C, TET2, ITGB1, MKRN3, TENT5A, CHRNA2, SF3B2, GPC3, HTR2C, GABRB1, TLL1, SERPINE1, AAAS, GOT1, CD40, APOA1, MRTFB, PTGIR, RERE, ABCA1, NOS3, KAT6A, ANGPTL3, MFN2, ADRA2B, GABRA1, FGD6, MAS1, CFAP418, PRDX2, GPX1, MAPK11, GABRD, GABRQ, NPPC, ATP6V1E1, FGFR3, KLF5, HNRNPA1, SLC2A10, ADM2, SCN2B, CAV1, PAPPA, BGN, CRHR2, UQCRC2, SCN1B, HABP2, EPHB6, IGFBP7, PLEKHA1, IGF2, MESP1, HEG1, WASF2, B3GAT3, IRS1, ENPP1, INSR, GABRA6, COL3A1, CETP, PNPLA2, FOXF1, LIFR, ESS2, ANKS6, TYMS, LTBP3, GABRA4, FGB, COL1A1, MYH11, HP, NR3C2, ADAM10, ALOX5, LPL, CHD7, EGFL7, LIPG, IFNA1, NSD2, COL1A2, ACSL4, DES, LIMA1, INS, TBXAS1, TSTD1, ACE2, TUBB1, FBN1, THBD, USP16, FBXW7, ACTC1, RIT1, SH3PXD2B, TTN, TRNT1, GABRP, NKX2-5, SCARB1, CA4, NF1, MAP3K3, HTR2B, CD36, VAV3, MBL2, LDLRAP1, AIP, CA5B, ERCC3, INVS, SAA1, BCAR1, NSD1, EDN1, TGFB3, GABRA3, VLDLR, GP1BA, BMP1, AGTR2, GABRA2, PTPRB, DST, NODAL, GABRG3, CMKLR1, FADD, AGTR1, EBP, CA3, NEDD4L, TH, GCKR, LIAS, TGFBR1, VEGFA, ELOVL4, CHRNA3, PIAS4, AR, IL6R, KLF2, ADRB1, CHRD, CA12, VPS54, GABRE, EFEMP2, ITPR2, APOBR, KLK1, CBS, HOXA1, B4GALT7, ACE, TMEM88, HEY1, FBN2, PRKCA, CA2, GABRB3, TFAP2B, FGF1, NPY, CD47, PTGER1, CAPNS1, EPOR, CX3CR1, CYP17A1, FOXC2, GDF1, FOXO3, UCP2, COL2A1, FOLH1, PKD1, BANF1, NOTCH2, KCNJ4, NEK8, GABRB2, CCM2, HSD17B7, SPRY1, PRKACA, SDHA, THOP1, KCNQ1, ODAD2, CYBA, OLR1, ITGB3, APOE, MME, MAPK12, IFT140, SST, DRD3, F2, CHTOP, HEY2, MYH7, IL11, LIMK1, NPY1R, XPNPEP2, GATA6, TBX2, P2RY12, SCNN1B, TAC4, IL4, MKKS, MT-CO1, DAND5, GABRG1, WT1, ATP6V1A, NTF3, ESX1, IQCE, NOS2, ELN, CYP19A1, SEMA3C, KISS1R, GJA1, SCD, SLC6A4, HCCS, F2R, CRKL, GDF15, ALOX5AP, FLT4, DOCK6, ADAP2, COL4A1, GABRG2, SLC6A2, PON1, VCL, FGG, SMAD6, LTBP4, EVC, OTUD6B, SKI, GHRHR, SOX18, NLN, ADAMTSL2, DBH, TAFAZZIN, FABP2, ACADS, ADRA1A, NR1H3, TBX20, BDKRB2, ARRB1, FUT2, MMP9, SLC16A9, GABRA5, HBG2, UGT1A1, FMO3, ALDH18A1, CITED2, ASIP, JAG1, SELENOS, ADK, CA1, CA14, ADRA1B, DYNLL1, PLA2G7, CYP2C19, ADM, GATA4, MEOX2, PPARG, SYK, ISL1, PCSK9, LDLR, CA6, TGFBR2, SEPTIN8, FFAR1, TRPV1, NAT8, FADS1, CYP21A2, ICAM1, SMAD4, TNNT2, CFC1, PIGN, FOXC1, CHRM1, S1PR2, PIK3CG, KDR, NAA10, OXT, GBA1, CA5A, TBX1, SLC8A1, NR1I2, MMP3, ADRB2, ESR1, GH1, KIDINS220, NPPA, GUSB, NRP1, CRYAB, GLRA1, SIN3A, KCNJ2, ABCC6, THRA, LIPC, IL18, PTGS1, WFS1, CAPN10, PPARGC1A, ALDH2, CPS1, USP8, HMGCR, CRH, COL21A1, CFAP53, SQLE, NPHP3, NOTCH1, CSNK2A1, COL18A1, PPARA, RETN, PRKCH, UCN3, SLC2A9, EPHB4, S1PR1, WASHC5, ARMS2, PRKG1, NR3C1, LEP, MYPN, PTGIS, NPR1, CELF2, GPD1, NCOA3, IGF1, PTGS2, CA7, RET, IL10, KCNH2, KCNJ11, BRIP1, PRRX1, CFH, CSRP3, CRP, COL15A1, HSPB7, HMCN1, POU1F1, MAPK14, APELA, APOB, HCN4, POMT2, CA9, LTBP2, EVC2, PLA2G2A, LAMA4, FABP4, GAS6
Column: mmc2.xlsx-Sheet1-Total_known_therapeutic_targets_after_eliminating_the_redundancy

Genes (27): CA2, BDKRB2, ESR1, MAPK14, HMGCR, MMP9, SLC6A4, CHRM1, AR, ADRB3, PRKCA, ADRA1D, PTGS2, PPARG, CYP2C19, DRD3, ADRB1, NPY1R, ADRA2B, HTR2B, AGTR2, CHRM2, NR3C1, SLC6A2, PTGS1, HTR2C, ADRB2
Column: mmc3.xlsx-Sheet1-Common_Targets

Paper: PMC11133888
